Paper: PMC7616532 (part 1 of 4)
Gene lists read by software from the paper's tables and supplementary files (Rummagene). Names were converted to human gene symbols, whatever the organism studied; row order is not kept.

Column: EMS197952-supplement-Supplementary_Table_5.xlsx-Cluster0-B1_B_Cells
Genes (865): ABCA9, ABHD12, ABHD17B, ABI3, ABLIM1, ACAA2, ACACA, ACER3, ACLY, ACO2, ACP5, ACTB, ADAM15, ADAP1, ADD3, ADGRE1, ADSS1, AGTRAP, AHNAK, AKNA, AKR1A1, ALCAM, ALDH2, ALDH3B1, ALOX15, ALOX5, ALOX5AP, ANKRD12, ANO6, ANXA1, ANXA2, ANXA3, ANXA4, AP1S2, AP2A2, AP2S1, AP3S1, APLP2, APOBR, APOE, APP, ARF1, ARG1, ARHGAP12, ARHGAP15, ARHGAP17, ARHGAP25, ARHGAP30, ARHGEF12, ARHGEF18, ARL5C, ARPC1A, ARPC1B, ARPC2, ARPC5, ARPC5L, ARRB2, ASAH1, ASPA, ATG101, ATOX1, ATP1A1, ATP1A3, ATP1B3, ATP2A3, ATP5IF1, ATP6AP1, ATP6V0B, ATP6V0D1, ATP6V1A, ATP6V1B2, ATP6V1E1, B2M, BACH1, BAIAP2, BANK1, BCAM, BCL11A, BHLHE40, BHLHE41, BIN1, BLK, BLNK, BLVRA, BLVRB, BRI3, BSG, BST1, BST2, BTG1, BTLA, C1QA, C1QB, C1QC, C3, C3AR1, C4B, CACNA1E, CALD1, CALM2, CALML4, CALR, CALU, CAMK1, CAMK2D, CAMKK2, CANX, CAPNS1, CAPZB, CARD11, CARD19, CARHSP1, CBLB, CCDC12, CCDC50, CCDC88A, CCL24, CCND1, CCND2, CCR1, CD14, CD19, CD2, CD22, CD24, CD300A, CD300LB, CD300LD, CD302, CD36, CD37, CD38, CD47, CD52, CD53, CD55, CD5L, CD68, CD74, CD79A, CD79B, CD84, CD9, CD93, CDC42EP3, CDK2AP2, CDKN1A, CEACAM1, CEBPA, CEBPB, CERS6, CFH, CFP, CGNL1, CHD1, CKAP4, CKB, CLEC2D, CLEC4D, CLEC4E, CLEC7A, CMAS, CMIP, CMKLR1, CMTM3, CNDP2, CNIH4, CNN2, CNP, CNPY2, COLGALT1, COMT, CORO1A, CORO1C, COTL1, COX4I1, COX5A, COX6B1, COXFA4, CPNE3, CPQ, CPT1A, CREBRF, CREG1, CRLF2, CRLF3, CRTAP, CRYL1, CSF1R, CSF2RA, CSF3R, CST3, CTCF, CTNNA1, CTSA, CTSB, CTSD, CTSL, CTSS, CTSZ, CXCL13, CXCL16, CXCR5, CYB5A, CYB5R1, CYB5R3, CYBA, CYBB, CYFIP1, CYFIP2, CYSLTR1, CYTIP, DAB2, DAP, DAPK1, DBI, DDOST, DDX21, DDX5, DEGS1, DENND5B, DERL1, DGKD, DHRS3, DHRS7, DIRAS2, DNAJC15, DNAJC3, DNAJC7, DOK2, DPEP2, DSTN, DUSP1, DUSP3, DUSP6, DYNLL2, EBF1, ECM1, EDNRB, EEF1B2, EEF1G, EFHD2, EFNB2, EHBP1L1, EHD1, EID1, EIF4A1, EIF4EBP1, EMILIN1, EMILIN2, EML4, EMP3, ENGASE, ENO1, EPS8, ERGIC3, ERO1B, ETF1, ETNK1, ETS1, EVI5, EXT2, EZR, F10, F5, FABP4, FABP5, FABP7, FAM107B, FAM20A, FAM20C, FAM234A, FAM91A1, FARSB, FCER1G, FCGRT, FCHSD2, FCMR, FCRLA, FERMT3, FES, FGD2, FGD4, FGFR1, FGR, FILIP1L, FKBP2, FLNB, FN1, FNDC3B, FOXP1, FRMD4B, FRRS1, FTL, FXYD5, FYB1, GABARAP, GAPDH, GARNL3, GATA6, GBE1, GDA, GGA2, GGH, GIMAP1, GIMAP4, GIMAP5, GIMAP6, GIMAP7, GLB1, GLMP, GLTP, GLUL, GMFG, GNA15, GNAQ, GNB2, GNG2, GNG5, GNGT2, GPR18, GPR183, GPX1, GPX4, GRAP, GRB2, GRINA, GSR, GSTO1, GUCA1A, GUSB, GYG1, H2AZ1, H3-3A, HACD4, HAL, HCST, HDLBP, HEXA, HEXB, HGSNAT, HIP1, HIPK2, HMGN1, HMOX1, HNRNPR, HPCAL1, HSBP1, HSP90B1, HSPA5, ICAM2, ID2, IDH1, IDH2, IER2, IER5, IFI27, IFI30, IFITM2, IFITM3, IFNAR2, IFNGR1, IGSF6, IKZF1, IKZF3, IL2RG, INKA1, IQGAP1, IQGAP2, IQSEC1, ITGA6, ITGAM, ITGB1, ITGB2, ITM2B, ITM2C, ITPR1, ITPRIPL2, ITSN1, JUNB, JUND, KCTD14, KHK, KLF10, KLF13, KLF4, KLF9, KLHL6, KLHL9, KMT2A, KMT2E, LAMP1, LAMP2, LAMTOR1, LAMTOR2, LAMTOR4, LAPTM4A, LAPTM5, LBH, LCP1, LCP2, LDHA, LEPROTL1, LGALS1, LGALS3, LGALS3BP, LGALS9, LGMN, LIMD2, LITAF, LMAN1, LMO7, LPGAT1, LRG1, LRP1, LRPAP1, LRRFIP1, LRRFIP2, LSP1, LTB, LTBP1, LTC4S, LY6D, LY6E, LY6S, MAF, MAFB, MAFG, MALT1, MAN2A1, MAN2B1, MAP1LC3A, MAP3K1, MAP4K1, MAP7D1, MAPKAPK2, MARCO, MBNL2, MCEMP1, MCL1, MEF2A, MEF2C, MERTK, METRNL, MFSD1, MGST1, MICOS10, MID1IP1, MIF4GD, MLXIPL, MPEG1, MPP1, MRFAP1, MRPL33, MRPL52, MS4A1, MSN, MSR1, MSRB1, MTDH, MTUS1, MYL6, MYLIP, MYO1E, MYO1F, MYOF, MZB1, NAGK, NANS, NAPSA, NAV1, NCF2, NCF4, NCK1, NDUFA1, NDUFB8, NENF, NEURL3, NFAM1, NFATC1, NFATC3, NFE2, NFE2L2, NFIA, NFIC, NFIX, NHSL2, NID1, NIN, NINJ1, NKIRAS2, NME1, NOL7, NOTCH1, NPC2, NPM1, NPTN, NRIP1, NRP1, NUCB1, NUCB2, NUCKS1, NUCLEOLIN, NUPR1, OSTF1, P4HB, PADI4, PAFAH1B3, PARP1, PARVB, PAX5, PCBD2, PCMTD1, PDCD6IP, PDIA3, PDIA4, PDIA6, PDLIM2, PDLIM4, PDLIM5, PEAK1, PECAM1, PELP1, PF4, PFKL, PGAP1, PGD, PGLS, PHGDH, PHIP, PID1, PIK3IP1, PILRA, PIM1, PITPNA, PITPNC1, PKIG, PKM, PKP3, PLA2G7, PLAC8, PLBD2, PLEK, PLIN2, PLP2, PLTP, PLXDC2, PLXNB2, PMF1, PMP22, PNISR, PNP, POLD4, POLR3GL, POMP, PON2, POU2AF1, POU2F2, PPCDC, PPDPF, PPIB, PPP1R11, PPT1, PRDX1, PRDX4, PRDX5, PRDX6, PRG4, PRKCB, PROS1, PRPS2, PRTN3, PSAP, PSD4, PSMA7, PSMD14, PTGIS, PTGS1, PTMA, PTMS, PTP4A3, PTPN1, PTPN22, PTPRC, PTPRCAP, PTPRE, PYCARD, PYGL, RAB11FIP5, RAB27A, RAB31, RAB32, RAB5C, RAB8B, RABGAP1L, RAC1, RAC2, RALB, RALGPS2, RAP1B, RASGRP1, RBM25, RBM3, RBM39, RBMS1, RBPJ, RBPMS, RCSD1, RDH12, REEP3, REL, RFX7, RGS10, RGS18, RGS2, RHOA, RHOC, RHOH, RIN2, RIPOR2, RNASE6, RNF130, RNF141, RNPEP, RPL10A, RPL11, RPL12, RPL13, RPL14, RPL17, RPL18, RPL18A, RPL19, RPL21, RPL22, RPL23, RPL23A, RPL26, RPL27, RPL29, RPL3, RPL32, RPL34, RPL35, RPL36, RPL37, RPL37A, RPL38, RPL39, RPL4, RPL41, RPL8, RPL9, RPLP0, RPLP1, RPLP2, RPN1, RPN2, RPS10, RPS11, RPS12, RPS13, RPS14, RPS15A, RPS16, RPS17, RPS18, RPS19, RPS2, RPS21, RPS24, RPS26, RPS27, RPS27A, RPS27L, RPS28, RPS3, RPS4X, RPS5, RPS7, RPS9, RPSA, RRAS, RRAS2, RRBP1, RSU1, RTN4, S100A1, S100A11, S100A13, S100A4, S100A6, S1PR1, S1PR4, SAMSN1, SAP30, SARAF, SAT1, SBK1, SCARB2, SCD, SCN1B, SDC3, SDCBP, SDF2L1, SDF4, SEC14L1, SELENOP, SELL, SELP, SELPLG, SEPTIN1, SEPTIN6, SEPTIN9, SERINC3, SERP1, SERPINB2, SERPINB8, SFN, SGPP1, SH3BGRL, SH3BP5, SHISA5, SHTN1, SIRPA, SIVA1, SKAP2, SLAMF6, SLC11A1, SLC25A4, SLC38A2, SLC43A2, SLC60A1, SLC61A1, SLC6A6, SLC71A2, SLK, SLPI, SMAGP, SMAP2, SMDT1, SMIM14, SMPDL3A, SNAP23, SNAP29, SNN, SNX10, SOAT1, SON, SP100, SPCS1, SPI1, SPIB, SPOP, SQOR, SRGAP2, SRGN, SRSF11, SSH2, SSR4, ST13, ST3GAL4, ST3GAL5, ST6GAL1, STAP1, STK17B, STK38, STOM, STT3B, STXBP3, SUB1, SULT1A1, SURF4, SWAP70, SYK, SYNJ1, TAGLN2, TALDO1, TBC1D10C, TBL1X, TBXAS1, TCF4, TCN2, TCOF1, TCP11L2, TENT5A, TEP1, TFE3, TGFB2, TGFBI, THBS1, TIMD4, TIMP2, TLN1, TMCC1, TMCO1, TMED10, TMED3, TMEM106A, TMEM123, TMEM141, TMEM154, TMEM163, TMEM176A, TMEM176B, TMEM243, TMEM37, TMEM59, TMOD3, TMSB4X, TNFAIP2, TNFAIP8, TNFRSF13B, TNFRSF13C, TNFRSF1A, TNFSF12, TP53, TPP1, TPP2, TRIM5, TRIM7, TRPS1, TSC22D3, TSPAN14, TSPO, TUBA1B, TUBB2A, TUT4, TXN, TXNDC17, TYROBP, UAP1, UBASH3B, UBE2E3, UCHL3, UGP2, UNC119, UQCR11, UQCRB, USP3, VAMP3, VAMP8, VAPB, VARS1, VCP, VKORC1, VPS35, VSIR, WARS1, WDFY4, XBP1, XDH, YWHAG, ZBTB32, ZCCHC7, ZEB2, ZFAND5, ZFHX3, ZFP36L1, ZFP36L2, ZMIZ2, ZNF292, ZNHIT1, ZSWIM6, ZYX

Column: EMS197952-supplement-Supplementary_Table_5.xlsx-Cluster0-Unnamed_9
Genes (257): ABHD17B, ABLIM1, ACP5, AFP, AKNA, ANKRD12, ARHGAP15, ARHGAP17, ARHGAP25, ARHGAP30, ARHGEF18, ARL5C, ATP2A3, BANK1, BCL11A, BHLHE41, BIRC3, BLK, BLNK, BTG1, BTLA, CACNA1E, CAMK2D, CARD11, CBLB, CCND2, CD19, CD2, CD22, CD24, CD37, CD38, CD47, CD52, CD55, CD74, CD79A, CD79B, CHD1, CKAP4, CLEC2D, CLNK, CNN2, CNP, CORO1A, CREBRF, CRLF3, CTCF, CXCR5, CYFIP2, CYTIP, DDX21, DDX5, DENND5B, DGKD, DIRAS2, DNAJC7, EBF1, EEF1B2, EEF1G, EML4, ENO1, ERO1B, ETNK1, ETS1, EZR, FAM107B, FARSB, FAU, FCHSD2, FCMR, FCRLA, FGD2, FILIP1L, FNBP1, FOXP1, GGA2, GIMAP1, GIMAP4, GIMAP5, GIMAP6, GIMAP7, GNG2, GPR18, GPR183, GRAP, GRB2, H3-3A, HMGN1, HNRNPR, IER5, IFI30, IKZF1, IKZF3, IL2RG, IQGAP1, IQSEC1, ITPR1, JUND, KCTD14, KMT2A, KMT2E, LBH, LCP1, LGALS1, LIMD2, LIPE, LMO7, LPGAT1, LRRFIP1, LSP1, LTB, LY6D, LY6E, LY6S, MALT1, MAP3K1, MAP4K1, MAT2B, MCL1, MEF2C, METTL23, MIF4GD, MS4A1, MSN, MTDH, MYLIP, MYO1E, MZB1, NAP1L1, NAPSA, NCF4, NDUFB2, NFATC1, NFATC3, NID1, NME1, NOL7, NPM1, NUCKS1, NUCLEOLIN, OSTM1, PAFAH1B3, PARP1, PAX5, PCMTD1, PDIA4, PECAM1, PGAP1, PGLS, PHGDH, PHIP, PIK3IP1, PIM1, PKIG, PKP3, PLAC8, PLP2, PMF1, PNISR, POLD4, POLR3E, POU2AF1, POU2F2, PPCDC, PPDPF, PPP1R11, PRKCB, PRPS2, PSD4, PSMD14, PTMA, PTMS, PTP4A3, PTPN1, PTPN22, PTPRC, PTPRCAP, RABGAP1L, RAC2, RALGPS2, RASGRP1, RBM25, RBM3, RBM39, RCSD1, RDH12, REL, RFX7, RHOH, RIPOR2, RNASE6, S100A11, S100A6, S1PR1, S1PR4, SBK1, SCD, SCT, SELL, SEPTIN1, SEPTIN6, SERINC3, SERP1, SFN, SH3BP5, SHISA5, SLAMF6, SLC25A3, SLC25A4, SLC38A2, SLC60A1, SMAP2, SMIM14, SNAP29, SNN, SON, SP100, SP140, SPIB, SRSF11, ST6GAL1, STAP1, STK17B, STK38, STT3B, SUB1, SWAP70, SYK, TBC1D10C, TCF4, TCOF1, TCP11L2, TMEM123, TMEM154, TMEM163, TMEM243, TMOD3, TMSB10, TNFRSF13B, TNFRSF13C, TP53, TRAF3IP3, TRIM5, TRIM7, TSC22D3, TUT4, UCHL3, VARS1, VIM, WDFY4, YIPF1, ZBTB32, ZCCHC7, ZFP36L1, ZMIZ2, ZNF292

Column: EMS197952-supplement-Supplementary_Table_5.xlsx-Cluster0-Unnamed_10
Genes (581): ABCA9, ABCB5, ABHD12, ABI3, ACAA2, ACACA, ACER3, ACLY, ACO2, ACTB, ADAM15, ADAP1, ADD3, ADGRE1, ADIPOR2, ADSS1, AGTRAP, AHNAK, AKR1A1, ALCAM, ALDH2, ALDH3B1, ALOX15, ALOX5, ALOX5AP, ANO6, ANXA1, ANXA2, ANXA3, ANXA4, AP1S2, AP2A2, AP2S1, AP3S1, APLP2, APOBR, APOE, APP, ARF1, ARF5, ARG1, ARHGAP12, ARHGEF12, ARPC1A, ARPC1B, ARPC2, ARPC5, ARRB2, ASAH1, ASPA, ATG101, ATOX1, ATP1A1, ATP1A3, ATP1B3, ATP5IF1, ATP6AP1, ATP6V0B, ATP6V0D1, ATP6V1A, ATP6V1B2, ATP6V1E1, B2M, BACH1, BAIAP2, BCAM, BHLHE40, BIN1, BLVRA, BLVRB, BRI3, BSG, BST1, BST2, C1QA, C1QB, C1QC, C3, C3AR1, C4B, C5AR1, CALD1, CALM2, CALML4, CALR, CALU, CAMK1, CAMKK2, CANX, CAPNS1, CAPZB, CARD19, CARHSP1, CCDC12, CCDC50, CCDC88A, CCL24, CCND1, CCR1, CD14, CD300A, CD300LB, CD300LD, CD302, CD36, CD53, CD5L, CD68, CD84, CD9, CD93, CDC42EP3, CDK2AP2, CDKN1A, CEACAM1, CEBPA, CEBPB, CERS6, CFH, CFP, CGNL1, CKB, CLEC4D, CLEC4E, CLEC7A, CMAS, CMIP, CMKLR1, CMTM3, CNDP2, CNIH4, CNPY2, COLGALT1, COMT, CORO1C, COTL1, COX4I1, COX5A, COX6B1, COXFA4, CPNE3, CPQ, CPT1A, CREG1, CRLF2, CRTAP, CRYL1, CSF1R, CSF2RA, CSF3R, CST3, CTNNA1, CTSA, CTSB, CTSD, CTSL, CTSS, CTSZ, CXCL13, CXCL16, CYB5A, CYB5R1, CYB5R3, CYBA, CYBB, CYFIP1, CYSLTR1, DAB2, DAP, DAPK1, DBI, DDOST, DEGS1, DERL1, DHRS3, DHRS7, DNAJC15, DNAJC3, DOK2, DPEP2, DSTN, DUSP1, DUSP3, DUSP6, DYNLL2, ECM1, EDNRB, EFHD2, EFNB2, EHBP1L1, EHD1, EID1, EIF4A1, EIF4EBP1, ELOVL5, EMILIN1, EMILIN2, EMP3, ENGASE, ENO1, EPS8, ERGIC3, ETF1, EVI5, EXT2, F10, F5, FABP4, FABP5, FABP7, FAM20A, FAM20C, FAM234A, FAM91A1, FCER1G, FCGRT, FERMT3, FES, FGD4, FGFR1, FGR, FKBP2, FLNB, FN1, FNDC3B, FRMD4B, FRRS1, FTL, FXYD5, FYB1, GABARAP, GAPDH, GARNL3, GATA6, GBE1, GDA, GGH, GLB1, GLMP, GLTP, GLUL, GMFG, GNA15, GNAQ, GNB2, GNG5, GNGT2, GPX1, GPX4, GRINA, GRN, GSR, GSTO1, GUCA1A, GUSB, GYG1, H2AZ1, HACD4, HAL, HCST, HDLBP, HEXA, HEXB, HGSNAT, HIP1, HIPK2, HMOX1, HPCAL1, HSBP1, HSP90B1, HSPA5, ICAM2, ID2, IDH1, IDH2, IER2, IFI27, IFITM2, IFITM3, IFNAR2, IFNGR1, IGSF6, INKA1, IQGAP2, ITGA6, ITGAM, ITGB1, ITGB2, ITM2B, ITM2C, ITPRIPL2, ITSN1, JUNB, KHK, KITLG, KLF10, KLF13, KLF4, KLF9, KLHL6, KLHL9, LAMP1, LAMP2, LAMTOR1, LAMTOR2, LAMTOR4, LAPTM4A, LAPTM5, LCP2, LDHA, LEPROTL1, LGALS3, LGALS3BP, LGALS9, LGMN, LITAF, LMAN1, LPL, LRG1, LRP1, LRPAP1, LRRFIP2, LTBP1, LTC4S, MAF, MAFB, MAFG, MAN2A1, MAN2B1, MAP1LC3A, MAP7D1, MAPKAPK2, MARCO, MBNL2, MCEMP1, MCUB, MEF2A, MERTK, METRNL, MFSD1, MGST1, MICOS10, MID1IP1, MLXIPL, MPEG1, MPP1, MRFAP1, MRPL33, MSR1, MSRB1, MTUS1, MYL6, MYO1F, MYOF, NADK, NAGK, NANS, NAV1, NCF2, NCK1, NDUFA1, NDUFB8, NENF, NEURL3, NFAM1, NFE2, NFE2L2, NFIA, NFIC, NFIX, NHSL2, NIN, NINJ1, NKIRAS2, NOTCH1, NPC2, NPTN, NRIP1, NRP1, NUCB1, NUCB2, NUPR1, OSTF1, P4HB, PADI4, PARVB, PCBD2, PDCD6IP, PDIA3, PDIA6, PDLIM2, PDLIM4, PDLIM5, PEAK1, PELP1, PF4, PFKL, PGD, PID1, PILRA, PITPNA, PITPNC1, PKM, PLA2G7, PLBD2, PLEK, PLIN2, PLOD3, PLTP, PLXDC2, PLXNB2, PMP22, PNP, POLR3GL, POMP, PON2, PPIB, PPT1, PRDX1, PRDX4, PRDX5, PRDX6, PRG4, PROS1, PRTN3, PSAP, PSMA7, PTGIS, PTGS1, PTPRE, PYCARD, PYGL, RAB11FIP5, RAB27A, RAB31, RAB32, RAB5C, RAB8B, RAC1, RALB, RAP1B, RBMS1, RBPJ, RBPMS, REEP3, RGPD5, RGS10, RGS2, RHOA, RHOC, RIN2, RNF130, RNF141, RNPEP, RPN1, RPN2, RRAS, RRAS2, RRBP1, RSU1, RTN4, S100A1, S100A13, S100A4, SAMSN1, SAP30, SARAF, SAT1, SCARB2, SCN1B, SDC3, SDCBP, SDF2L1, SDF4, SEC14L1, SELENOP, SELP, SELPLG, SEPTIN9, SERPINB2, SERPINB8, SGPP1, SH3BGRL, SHTN1, SIRPA, SIVA1, SKAP2, SLC11A1, SLC43A2, SLC61A1, SLC6A6, SLC71A2, SLK, SLPI, SMAGP, SMDT1, SMPDL3A, SNAP23, SNX10, SOAT1, SPCS1, SPI1, SPOP, SQOR, SRGAP2, SRGN, SSH2, SSR4, ST13, ST3GAL4, ST3GAL5, STOM, STXBP3, SULT1A1, SURF4, SYNJ1, TAGLN2, TALDO1, TBL1X, TBXAS1, TCN2, TENT5A, TEP1, TFE3, TGFB2, TGFBI, THBS1, TIMD4, TIMP2, TLN1, TMCC1, TMCO1, TMED10, TMED3, TMEM106A, TMEM141, TMEM176A, TMEM176B, TMEM37, TMEM59, TMSB4X, TNFAIP2, TNFAIP8, TNFRSF1A, TNFSF12, TPP1, TPP2, TRPS1, TSPAN14, TSPO, TUBA1B, TUBB2A, TXN, TXNDC17, TYROBP, UAP1, UBASH3B, UBE2E3, UGP2, UNC119, UQCR11, UQCRB, USP3, VAMP3, VAMP8, VAPB, VCP, VKORC1, VPS35, VSIR, WARS1, XBP1, XDH, YWHAG, ZEB2, ZFAND5, ZFHX3, ZFP36L2, ZNHIT1, ZSWIM6, ZYX

Column: EMS197952-supplement-Supplementary_Table_5.xlsx-Cluster1-Unnamed_9
Genes (690): ABCA1, ABCA9, ABCB5, ABCC5, ABI1, ABI3, ACACA, ACAP2, ACLY, ACP2, ACSL5, ACTB, ACTN4, ACTR2, ADAM10, ADAM15, ADAM17, ADAM8, ADAP1, ADD3, ADGRE1, ADIPOR1, ADIPOR2, AFTPH, AGTRAP, AHNAK, AIFM2, ALCAM, ALDH2, ALDH3B1, ALOX15, ALOX5, ALOX5AP, AMPD3, ANKRD33B, ANO6, ANXA1, ANXA3, ANXA4, AP2M1, APBB1IP, APLP2, APOBR, APOE, APP, APPBP2, ARF1, ARF3, ARG1, ARHGAP12, ARHGAP29, ARHGAP31, ARHGAP44, ARHGEF12, ARPC5, ARRB2, ARSG, ASAH1, ASPA, ATG7, ATP11C, ATP1A1, ATP1A3, ATP1B3, ATP2A2, ATP2B1, ATP6AP1, ATP6V0B, ATP6V1A, ATP6V1B2, ATP6V1E1, ATP8A1, ATXN2, B2M, B4GALT5, BACH1, BAIAP2, BAZ1B, BCAM, BHLHE40, BLVRB, BMPR2, BRI3, BSG, BST1, C1QA, C1QB, C1QC, C3, C3AR1, C4B, C5AR1, CALD1, CALML4, CALR, CALU, CAMK1, CAMK1D, CAMKK2, CANX, CAPNS1, CAPZB, CARD19, CAST, CBL, CCDC50, CCND1, CCR1, CCR5, CD14, CD300LB, CD300LD, CD33, CD36, CD44, CD53, CD5L, CD68, CD84, CD93, CDC50A, CDK8, CDKN1A, CDKN2A, CEACAM1, CEBPA, CEBPB, CEP350, CERS6, CFH, CFP, CGNL1, CLCN7, CLEC4D, CLEC7A, CLN8, CLOCK, CLTC, CMIP, CMKLR1, CMTM6, CNDP2, COLGALT1, COMT, COP1, COPZ1, CORO1C, COTL1, CPD, CPT1A, CRAT, CREG1, CRTAP, CRYL1, CSDE1, CSF1R, CSF2RA, CSF3R, CST3, CTNNA1, CTNND1, CTSA, CTSB, CTSD, CTSL, CTSS, CXCL13, CXCL16, CYB5R1, CYBB, CYFIP1, DAB2, DAB2IP, DAPK1, DAZAP2, DBI, DDB1, DDOST, DDX17, DDX3X, DEGS1, DENND5A, DERL1, DHRS3, DHRS7, DIAPH1, DIAPH2, DLGAP4, DMPK, DNAJB9, DNAJC10, DNAJC13, DNAJC14, DNAJC3, DNAJC5, DOCK1, DOCK2, DOCK5, DOCK7, DPEP2, DPYSL2, DPYSL3, DRAM1, DRAM2, DSE, DSTN, DUSP1, DUSP3, DUSP6, DYNC1H1, ECM1, EDNRB, EEIG2, EFCAB14, EFNB2, EFR3A, EHBP1L1, EHD1, EHD4, EIF3A, EIF4G2, ELMO2, ELOVL5, EMC3, EMILIN1, EMILIN2, EMP3, ENGASE, ENTPD1, EPB41L1, EPHA2, EPHX1, EPS8, ETF1, ETV1, EVI5, F10, F5, FABP4, FABP7, FAM120A, FAM20A, FAM20C, FAM234A, FAM43A, FAM91A1, FBLIM1, FBXL5, FCER1G, FCGRT, FERMT3, FES, FGD4, FGFR1, FGR, FKBP15, FLI1, FLNA, FLNB, FN1, FNDC3B, FRMD4B, FRRS1, FRY, FTL, FUS, FUT8, FYB1, GALNT7, GAPVD1, GARNL3, GAS7, GATA6, GBE1, GBP3, GDA, GLB1, GLG1, GLUL, GNAQ, GNB1, GNB2, GNGT2, GNS, GPRC5B, GPX1, GRINA, GRK5, GRN, GSR, GSTO1, GUSB, HACD4, HAL, HBP1, HDAC9, HDLBP, HEATR5A, HERC1, HEXA, HGSNAT, HIP1, HIPK2, HMOX1, HNRNPH1, HOOK3, HPCAL1, HSP90B1, HSPA5, ICAM2, ID2, IDH1, IER3, IFITM2, IFITM3, IGF1, IGSF6, IL10RA, IL10RB, IL6R, ILK, INKA1, INSR, IQGAP2, IRF2, IRF2BP2, ITCH, ITGA6, ITGAM, ITGB1, ITGB2, ITM2C, ITPRID2, ITPRIPL2, ITSN1, JUNB, KCTD12, KDM7A, KIDINS220, KIF1B, KIF5B, KIFC3, KITLG, KLC1, KLF10, KLF13, KLF2, KLF3, KLF4, KLF6, KLF7, KLF9, KLHL24, KLHL6, KLHL9, LAMP1, LAMP2, LAMTOR4, LAPTM4A, LAPTM5, LARP4B, LARS2, LBP, LCP2, LGALS3BP, LGALS9, LGMN, LIMS1, LIPA, LITAF, LMAN1, LPL, LRG1, LRP1, LRP6, LTBP1, LTBR, LTC4S, LYN, MACF1, MAF, MAFB, MAFG, MAGT1, MAN2A1, MAN2B1, MAP3K11, MAP3K2, MAP7D1, MAPK14, MAPKAPK2, MARCHF8, MARCO, MARVELD1, MBNL2, MCEMP1, MEF2A, MERTK, METRNL, MFSD1, MFSD6, MGST1, MIB1, MID1IP1, MIDN, MINDY1, MKLN1, MLXIPL, MOB1A, MPEG1, MPP1, MSL2, MSR1, MSRB1, MTM1, MTUS1, MYO1F, MYO7A, MYO9B, MYOF, NADK, NANS, NAV1, NCF1, NCF2, NCKAP1L, NDST2, NFAM1, NFE2, NFIA, NFIC, NFIX, NFKBIZ, NHERF2, NHSL2, NIN, NINJ1, NIPA2, NOTCH1, NOTCH2, NPC2, NPTN, NRIP1, NRP1, NUCB1, NUCB2, NUPR1, NUS1, OGT, OSBPL8, P4HB, PABPC1, PADI4, PARP9, PARVB, PDCD6IP, PDIA3, PDIA6, PDLIM5, PEAK1, PEDS1, PELP1, PF4, PGD, PICALM, PID1, PILRA, PITPNA, PITPNC1, PLA2G7, PLAUR, PLD1, PLEK, PLEKHB2, PLIN2, PLOD1, PLOD3, PLTP, PLXDC2, PLXNB2, PMP22, POMK, PPP1R12C, PPP3CA, PPP3R1, PRDX5, PRG4, PRKCD, PROS1, PRR13, PSAP, PTBP3, PTEN, PTGER4, PTGIR, PTGIS, PTGS1, PTP4A2, PTPRA, PTPRE, PYCARD, PYGL, QKI, RAB11FIP5, RAB14, RAB1A, RAB27A, RAB31, RAB32, RAB5C, RAB6A, RAB8B, RALB, RAMP3, RAP1B, RAP2B, RAPGEF2, RAPH1, RASSF3, RBMS1, RBPJ, REEP3, RGPD5, RGS2, RHOA, RHOB, RHOC, RHOQ, RIN2, RNF141, RNF213, RNPEP, ROCK1, RPN1, RPN2, RRBP1, RREB1, RTN3, RTN4, RXRA, S100A1, SAMSN1, SASH1, SBF2, SCARB2, SCN1B, SCPEP1, SDC3, SDCBP, SDF4, SDHC, SEC14L1, SEC31A, SECISBP2L, SELENOP, SELP, SELPLG, SEPTIN11, SERINC1, SERPINB2, SERPINB8, SGK1, SGPL1, SGPP1, SH3BGRL, SH3TC1, SHTN1, SIRPA, SKAP2, SLC11A1, SLC16A3, SLC26A2, SLC38A6, SLC43A2, SLC61A1, SLC66A3, SLC6A6, SLC71A2, SLC7A2, SLC8B1, SLFN5, SMARCC2, SMPDL3A, SNAP23, SNX10, SNX18, SOAT1, SOD1, SP1, SPI1, SPOP, SPPL2A, SPRED1, SPTAN1, SPTBN1, SQOR, SRGAP2, SSH2, SSR3, ST3GAL5, STAG2, STOM, STRN3, SULT1A1, SURF4, SYNJ1, TACC1, TAOK1, TAOK3, TAPBP, TBC1D2B, TBXAS1, TCF7L2, TCN2, TENT5A, TFE3, TGFB2, TGFBI, THBS1, TIMD4, TIMP2, TIPARP, TLN1, TM6SF1, TMBIM6, TMCC1, TMCO1, TMED10, TMED5, TMEM106A, TMEM109, TMEM141, TMEM170B, TMEM63A, TMEM87B, TNFAIP2, TNFAIP8, TNFRSF1A, TNFRSF1B, TNFRSF21, TNPO3, TOB2, TPP1, TPP2, TRAM1, TRIP12, TRPS1, TSPAN14, TSPAN31, TSPAN5, TULP4, TUT7, TWF1, TXN, TXNIP, TYROBP, UAP1, UBASH3B, UBE3A, USP3, USP34, USP4, USP8, USP9X, VAMP3, VAMP8, VCP, VSIG4, VSIR, VWA5A, WARS1, WDR26, WLS, WNK1, WNT2, WSB1, WWP1, XBP1, XDH, YWHAB, YWHAG, YWHAZ, ZBTB7A, ZCCHC24, ZDHHC5, ZEB2, ZFHX3, ZFP36L2, ZNFX1, ZSWIM6

Column: EMS197952-supplement-Supplementary_Table_5.xlsx-Cluster1-Unnamed_10
Genes (56): AFP, ATP5F1E, BTF3, BTG1, CCND2, CD2, CD74, CD79A, CD79B, CNN2, CORO1A, EBF1, EEF1B2, EEF1G, ENO1, ETS1, FAU, FCMR, GIMAP1, GIMAP6, GRAP, H3-3A, JUND, LGALS1, LIMD2, LIPE, LTB, LY6D, LY6E, LY6S, MAT2B, MCAT, MS4A1, MZB1, NACA, NAPSA, NPM1, PFDN5, PLAC8, PMF1, POLR3E, PPIA, PSMB8, PTMA, PTPRCAP, RABGAP1L, RPSA, S100A11, S100A6, SH3BGRL3, SLC25A4, SNRPE, SUB1, TPT1, UCHL3, VIM

Column: EMS197952-supplement-Supplementary_Table_5.xlsx-Cluster2-Unnamed_9
Genes (328): ABCB5, ABI3, ACACA, ACLY, ADAM15, ADAM8, ADAP1, ADD3, ADGRE1, ADIPOR2, AKR1A1, ALDH2, ALOX15, ALOX5, ALOX5AP, ANKRD33B, ANXA1, ANXA3, AP1S2, APLP2, APOBR, APOE, APP, ARG1, ARHGAP12, ARPC1B, ARRB2, ATP1A3, ATP5IF1, ATP6V0B, ATP6V1E1, ATRAID, BAIAP2, BCAM, BHLHE40, BIN1, BLVRB, BRI3, BSG, BST1, BST2, C1QA, C1QB, C1QC, C3AR1, C4B, CALD1, CALML4, CALR, CAMK1, CARD19, CCDC12, CCDC50, CCL24, CCND1, CCR1, CD14, CD300A, CD302, CD36, CD5L, CD68, CD9, CD93, CEBPB, CFH, CFP, CGNL1, CKB, CLEC4D, CLEC4E, CMKLR1, CNDP2, CNIH4, CNPY2, COMT, COTL1, COX6B1, COXFA4, CPQ, CREG1, CRYL1, CSF1R, CST3, CTSA, CTSB, CTSD, CTSL, CTSS, CXCL13, CXCL16, CYBA, CYBB, CYFIP1, DAB2, DBI, DDOST, DERL1, DHRS3, DHRS7, DPEP2, DSTN, DUSP1, DUSP3, ECM1, EDNRB, EFNB2, EMILIN1, EMILIN2, ENGASE, ENO1, ERGIC3, ESD, ETFB, EVI5, F10, F5, F7, FABP4, FABP5, FABP7, FAM20A, FCER1G, FCGRT, FERMT3, FGFR1, FKBP2, FLNB, FN1, FRMD4B, FRRS1, FTL, FXYD5, FYB1, GAPDH, GARNL3, GATA6, GDA, GGH, GLB1, GLUL, GNA15, GNG5, GNGT2, GPX1, GPX4, GRN, GSR, GUCA1A, GUSB, HACD4, HEXA, HGSNAT, HIPK2, HP, HSP90B1, ICAM2, IDH1, IDH2, IFI27, IFITM2, IFITM3, IGF1, IGSF6, IRF2, ISYNA1, ITGA6, ITGAM, ITGB1, ITGB2, ITM2B, ITSN1, KHK, KLF13, KLF9, LAMP1, LAMP2, LAMTOR2, LAMTOR4, LAPTM4A, LAPTM5, LDHA, LGALS3, LGALS3BP, LGALS9, LGMN, LMAN1, LPL, LRG1, LRP1, LRRFIP2, LTBP1, LTC4S, MAFB, MAFG, MAN2A1, MAN2B1, MARCO, MBNL2, MCEMP1, MEF2A, METAP2, METRNL, MGST1, MPP1, MSR1, MSRB1, MTUS1, MYOF, NDUFA1, NDUFAB1, NENF, NFIC, NHERF2, NIN, NINJ1, NPC2, NUCB1, NUCB2, NUPR1, OSTF1, P4HB, PADI4, PDIA3, PDIA6, PDLIM2, PEAK1, PELP1, PF4, PFKL, PI16, PILRA, PKM, PLA2G7, PLAUR, PLEK, PLIN2, PLOD3, PLTP, PLXDC2, PMP22, PPIB, PRDX1, PRDX4, PRDX5, PRDX6, PRG4, PROS1, PRTN3, PTGIS, PTGS1, PTPRE, PYCARD, PYGL, RAB32, RAP1B, RBPMS, REEP3, RGPD5, RGS18, RHOC, RILPL2, RNH1, RNPEP, RPN2, RRBP1, RSU1, S100A1, SAMSN1, SAP30, SCN1B, SCPEP1, SDC3, SDF2L1, SDF4, SELENOP, SELP, SELPLG, SERPINB2, SH3BGRL, SH3GLB1, SLC11A1, SLPI, SMAGP, SMPDL3A, SNTB2, SPTBN1, SRGN, SSH2, SSR4, ST3GAL5, SULT1A1, TAGLN2, TALDO1, TCN2, TENT5A, TEP1, TGFB2, TGFBI, THBS1, TIMD4, TIMP2, TLN1, TM9SF4, TMCC1, TMED3, TMEM141, TMEM176B, TMEM205, TMEM256, TNFAIP2, TNFAIP8, TNFRSF1A, TREM2, TSPO, TXN, TXNDC17, TYROBP, UAP1, UQCRB, VKORC1, VSIG4, VSIR, WNT2, XDH, YBX3, ZEB2, ZFAND5

Column: EMS197952-supplement-Supplementary_Table_5.xlsx-Cluster2-Unnamed_10
Genes (33): ACTG1, BTG1, CCND2, CD2, CD52, CD74, CD79A, CD79B, CNN2, CORO1A, DDX5, EBF1, ETS1, FCMR, FOXP1, GIMAP1, GIMAP4, GIMAP6, JUND, LTB, LY6D, LY6S, MS4A1, MZB1, NAPSA, PLAC8, PTMA, PTPRCAP, RAC2, RPS27, S100A6, SHISA5, TMSB10

Column: EMS197952-supplement-Supplementary_Table_5.xlsx-Cluster3-Unnamed_9
Genes (201): ABI3, ADGRE1, ALDH2, ALOX15, ALOX5AP, ANXA3, APOE, ARPC1A, ARPC1B, ARRB2, ASPA, ATOX1, ATP1A3, ATP5IF1, ATP5PD, ATP6V0B, ATP6V0E1, BIN1, BLVRB, BRI3, BSG, BST2, C1QA, C1QB, C1QC, C4B, CALML4, CAMK1, CCDC12, CCL24, CD14, CD302, CD5L, CD68, CD9, CEBPB, CFH, CFP, CKB, CLEC4D, CLEC4E, CNIH4, CNPY2, COMT, COTL1, COXFA4, CREG1, CRLF2, CRYL1, CSF1R, CST3, CTSA, CTSB, CTSD, CTSS, CTSZ, CYBA, DBI, DDOST, DHRS3, DHRS7, DPEP2, ECM1, EDNRB, EHD1, EIF4EBP1, EMILIN1, EMILIN2, EMP3, ENGASE, ERGIC3, EVI5, F10, F5, F7, FABP4, FABP5, FABP7, FCER1G, FKBP2, FTH1, FTL, FXYD5, GAPDH, GARNL3, GATA6, GMFG, GNG5, GNGT2, GPX1, GPX4, GUCA1A, HACD4, HEXA, HGSNAT, ICAM2, IFI27, IFITM2, IFITM3, INKA1, ITGA6, ITM2B, KHK, LAMP1, LAMTOR3, LAMTOR4, LAPTM5, LGMN, LPL, LRG1, LRPAP1, LTBP1, LTC4S, MAFB, MAN2B1, MAP1LC3A, MCEMP1, METRNL, MGST1, MOCS2, MPP1, MSR1, MSRB1, NCF2, NENF, NINJ1, NPC2, NUCB1, NUPR1, OST4, OSTF1, PADI4, PCBD2, PDIA6, PDLIM2, PF4, PID1, PILRA, PLA2G7, PLEK, PLIN2, PLXDC2, PMP22, POLR3GL, POMP, PPIB, PRDX4, PRDX5, PRG4, PROS1, PRTN3, PRXL2B, PSMB2, PTGIS, PTGS1, PYCARD, PYGL, RGPD5, RGS10, RHOC, RPN2, RRAS, S100A1, SAP30, SCN1B, SDF2L1, SELENOF, SELENOP, SELP, SELPLG, SERPINB2, SLPI, SMAGP, SMPDL3A, SPI1, SRGN, SSR4, ST3GAL5, SULT1A1, TAGLN2, TCN2, TENT5A, THBS1, TIMP2, TMED3, TMEM141, TMEM176A, TMEM176B, TMEM37, TMEM59, TNFAIP8, TNFRSF1A, TNFSF12, TSPAN4, TSPO, TXN, TXNDC17, TYROBP, UAP1, UQCRB, VDAC2

Column: EMS197952-supplement-Supplementary_Table_5.xlsx-Cluster3-Unnamed_10
Genes (38): BANK1, BCL2, CCND2, CD2, CD79A, CD79B, CORO1A, DDX5, DOCK10, EBF1, ETS1, FNBP1, FOXP1, GIMAP1, GIMAP4, GIMAP6, IQGAP1, LTB, LY6D, LY6E, LY6S, MEF2C, MS4A1, MYH9, MZB1, NAP1L1, NAPSA, NUCKS1, PLAC8, POU2F2, PTPRC, PTPRCAP, RABGAP1L, RIPOR2, SHISA5, SLC25A3, TMSB10, YIPF1

Column: EMS197952-supplement-Supplementary_Table_5.xlsx-Cluster4-Unnamed_9
Genes (41): AFP, BANK1, CCR7, CD2, CD37, CD52, CD55, CD74, CD79A, CD79B, CORO1A, DDX5, DNAJC7, EBF1, ENO1, ETS1, FAU, FCMR, FOXP1, GIMAP1, H3-3A, JUND, LTB, LY6D, LY6E, LY6S, MAT2B, MCAT, MS4A1, MZB1, NAPSA, PDGFRL, PLAC8, POLR3E, PTMA, PTPRCAP, RABGAP1L, RPS27, SUB1, TMSB10, VIM

Column: EMS197952-supplement-Supplementary_Table_5.xlsx-Cluster4-Unnamed_10
Genes (520): ABCA9, ABCB5, ABHD12, ACAA2, ACACA, ACER3, ACLY, ACTB, ADAM15, ADAP1, ADGRE1, ADGRE5, ADIPOR1, ADIPOR2, ADSS1, AGTRAP, AHNAK, AKR1A1, ALCAM, ALG5, ALOX15, ALOX5, ALOX5AP, ANO6, ANXA1, ANXA2, ANXA3, ANXA4, APLP2, APOBR, APOE, APP, ARF5, ARPC2, ARPC5, ARRB2, ASAH1, ASPA, ATP1A1, ATP1A3, ATP1B3, ATP5IF1, ATP6V0B, ATP6V1A, ATP6V1B2, ATP6V1E1, ATRAID, BACH1, BAIAP2, BAK1, BCAM, BHLHE40, BIN2, BLVRB, BNIP2, BRI3, BSG, BST1, BST2, BUD31, C1QA, C1QB, C1QC, C3AR1, C4B, C5AR1, CALD1, CALML4, CALR, CAMK1, CAMKK2, CANX, CAPNS1, CAPZA2, CARD19, CCDC12, CCDC50, CCL24, CCND1, CCR1, CCT8, CD14, CD300A, CD300LD, CD302, CD36, CD5L, CD68, CD84, CD9, CD93, CDC27, CDC42EP3, CDK12, CDKN1A, CDV3, CEBPA, CEBPB, CERS6, CFH, CFP, CGNL1, CHMP4B, CKB, CLEC4D, CLEC4E, CLEC7A, CLINT1, CLTC, CMC1, CMIP, CMKLR1, CMTM3, CNDP2, CNIH4, CNPY2, COLGALT1, COMT, COPA, COPB2, COTL1, CPQ, CR1L, CREG1, CRLF2, CRYL1, CSF1R, CSF2RA, CST3, CSTB, CTNNA1, CTSA, CTSB, CTSD, CTSL, CTSZ, CUEDC2, CXCL13, CYB5R3, CYBA, CYBB, CYFIP1, DAB2, DAPK1, DBI, DDB1, DDOST, DDX17, DEGS1, DERL1, DHRS3, DHRS7, DIAPH1, DNAJA1, DNM2, DOCK2, DOK2, DPEP2, DSTN, DUSP1, DUSP3, ECM1, EDNRB, EFHD2, EFNB2, EHBP1L1, EHD1, EIF3C, EIF4A1, EIF4G1, EMILIN2, EMP3, ENGASE, ESD, ETFB, EVI5, F10, F5, FABP4, FABP5, FABP7, FAM120A, FAM20C, FAM234A, FCER1G, FCHO2, FERMT3, FES, FGD4, FGFR1, FKBP1A, FKBP2, FLNA, FLNB, FN1, FRMD4B, FRRS1, FTL, FUCA1, FXYD5, FYB1, GAPDH, GARNL3, GAS7, GATA6, GBE1, GBP3, GDA, GGH, GLB1, GLG1, GLUD1, GLUL, GNAI2, GNAQ, GNG5, GNGT2, GPX1, GPX4, GRN, GSK3B, GSR, GUCA1A, GUSB, GYG1, HACD4, HAL, HDGF, HDLBP, HEXA, HGSNAT, HINT2, HIP1, HIPK2, HMGB3, HMOX1, HPCAL1, HSPA5, ICAM2, ID2, IDH1, IER2, IFI27, IFITM2, IFITM3, IGSF6, IL6R, IQGAP2, ITGA6, ITGAM, ITGB1, ITGB2, ITM2B, ITM2C, ITPRIPL2, ITSN1, JUNB, KCTD12, KDELR1, KHK, KITLG, KLF13, KLF3, KLF4, KLF9, LAMP1, LAMP2, LAMTOR4, LAPTM4A, LAPTM5, LCP2, LDHA, LGALS3, LGALS3BP, LGALS9, LGMN, LIMS1, LIPA, LMAN1, LPL, LRG1, LRP1, LRPAP1, LTBP1, LTC4S, MAF, MAFB, MAGT1, MAN2A1, MAN2B1, MANF, MAPK14, MAPKAPK2, MBNL2, MCEMP1, MCUB, MEF2A, MERTK, METRNL, MFSD1, MGST1, MID1IP1, MLXIPL, MPEG1, MPP1, MRPL17, MSR1, MSRB1, MTUS1, MXD4, MYDGF, MYO1F, MYOF, NAA38, NARS1, NAV1, NCF1, NCF2, NCK1, NENF, NFAM1, NFIA, NFIC, NFU1, NHSL2, NIN, NINJ1, NPC2, NPTN, NUCB1, NUCB2, NUPR1, OS9, P4HB, PABPC1, PADI4, PARVB, PCMT1, PDIA3, PDLIM2, PEAK1, PF4, PFDN1, PGD, PID1, PILRA, PITPNA, PITPNC1, PKM, PLA2G7, PLAUR, PLD4, PLEC, PLEK, PLGRKT, PLIN2, PLOD3, PLTP, PLXDC2, PLXNB2, PMP22, PNP, PRDX1, PRDX5, PRG4, PROS1, PRPF40A, PRR13, PRTN3, PSAP, PTGIS, PTGS1, PTPN7, PTPRE, PYCARD, PYGL, QKI, RAB11A, RAB11FIP5, RAB14, RAB27A, RAB32, RAB5C, RAB6A, RAB8B, RAC1, RALB, RAP1B, RAP2B, RASSF3, RASSF4, RBPJ, RBPMS, REEP3, RGPD5, RGS10, RGS18, RHOC, RIN2, RNASEL, RNF10, RNF141, RNPEP, ROCK1, ROCK2, RPN1, RPN2, RRBP1, RSU1, RTN3, S100A1, S100A4, SAMSN1, SCAMP2, SCARB2, SCN1B, SDC3, SDCBP, SDF2L1, SDF4, SEC14L1, SELENOP, SELP, SELPLG, SEPTIN11, SEPTIN9, SERINC1, SERPINB2, SGPP1, SH3BGRL, SHTN1, SIRPA, SLC11A1, SLC43A2, SLC61A1, SLC6A6, SLK, SLPI, SMPDL3A, SNAP23, SNX10, SNX3, SOD1, SPAG9, SPCS1, SPI1, SPPL2A, SPTBN1, SQOR, SSH2, SSR1, SSR3, SSR4, ST13, ST3GAL4, ST3GAL5, ST8SIA6, STAG2, SULT1A1, SURF4, SWI5, SYNCRIP, TALDO1, TAPBP, TBXAS1, TCN2, TENT5A, TEP1, TFE3, TGFB2, TGFBI, THBS1, TIMD4, TIMP2, TKT, TLN1, TMCC1, TMCO1, TMED3, TMEM141, TMEM14C, TMEM176A, TMEM176B, TMEM256, TMEM37, TNFAIP2, TNFAIP8, TNFRSF1A, TNFSF12, TPI1, TPM3, TRPS1, TSPAN14, TUT7, TXN, TXNDC17, TYROBP, UAP1, UBA1, UBASH3B, UBE2R2, UGGT1, UQCR11, UQCRB, USP3, VAMP3, VAMP8, VAPB, VDAC2, VSIR, WNK1, XBP1, XDH, YBX3, YWHAG, ZEB2, ZFAND5, ZFHX3, ZFP91, ZYX

Column: EMS197952-supplement-Supplementary_Table_5.xlsx-Cluster5-Unnamed_9
Genes (96): ABLIM1, AFP, ARHGEF1, ARL4C, ATP11B, BCL11B, BCL2, BTG1, CCL5, CCND2, CCR7, CD2, CD247, CD27, CD28, CD3D, CD3E, CD3G, CLEC2D, CNN2, CORO1A, CRLF3, CTSW, CXCR3, DDX5, DGKA, DNAJC15, EEF1B2, EMB, ENTREP3, EPSTI1, ETS1, FAM107B, FYB1, GIMAP1, GIMAP4, GIMAP5, GIMAP6, GIMAP7, GIMAP8, GRAMD2B, HCST, IFNGR1, IKZF2, IL18R1, IL2RB, IL7R, INPP4B, ITGAL, JAK1, KBTBD11, KLK8, KLRD1, KLRK1, LAT, LCK, LEF1, LEPROTL1, LGALS1, LIMD2, LIPE, LTB, MBNL1, MCAT, NCOR2, NKG7, NPM1, NSD3, PDCD4, PELI1, PIM1, POLR3E, PRKCQ, PTPRC, PTPRCAP, RAC2, RINL, RPL21, RPL5, RPS26, SATB1, SEPTIN1, SHISA5, SKAP1, SLAMF6, TCF7, TECPR1, TES, THY1, TLE5, TMSB10, TMSB4X, TNFSF8, TPT1, TXK, WDR89
